Paper: PMC3446318
Source: Rummagene, which extracts columns of genes from supplementary tables. Genes are given as human symbols even where the study used another organism, and not in the table's order.

Column: gb-2012-13-6-r46-S5.XLSX-Sheet1-Additional_Table_3_All_disease-associated_SNPs_in_the_SAR_SuM
Caption: times more likely to be disease-associated than expected by chance (P = 1 × 10-**5**)  Additional file 5Additional Table 3 - all disease-associated SNPs in the SAR SuM  Click here for file
Genes (10): ALK, PRKCA, FGF2, IL21, ARNT, ITPR2, MAPK8, RBM5, CAMK2A, ARHGEF7

Column: gb-2012-13-6-r46-S7.XLS-Sheet1-Additional_Table_4_Differentially_expressed_genes_in_Th2-polarized_cells_following_FGF2-knockdown
Caption: and core SuM were enriched for SAR-associated SNPs, we analyzed an independent GWAS of 4,**7**  Additional file 7Additional Table 4 - differentially expressed genes in Th2 polarized cells following FGF2 knockdown  Click here for file
Genes (146): CRLF1, MARS2, LATS1, PRRC2B, OTOF, DCAF1, SERPINA3, INTS6, OTUB2, TSPO2, SAMD11, ZNF565, SLC25A41, COXFA4L3, RRP15, OR2M7, TMEM245, PKD2L1, USP10, SYNGR1, CXCL16, ST7L, ENTPD7, CCNT2, SHD, ROPN1L, THAP2, CES4A, C1QTNF3, DNAAF11, FAM168B, KRT3, GH2, ZNF594, AQR, DPT, DLG4, PPM1A, HS1BP3, SBK2, TTC13, METTL9, SIAH1, ALS2, LMAN1, P4HA1, PUS10, TMEM40, TNRC18, KCNK15, ACE, LARP1B, PTP4A1, LDHAL6A, RNF38, GRHL1, CEP85L, QKI, RWDD4, PLEKHA3, KLHL42, ARL13B, F8, CD40, RAB30, KATNIP, ZZZ3, ENTPD2, USP25, PIBF1, TRAPPC13, H1-7, RAP2B, RNF2, EPS8L3, PDIK1L, PRDM4, NFKB1, CNST, CLEC4M, DUSP8, KIF21A, DIPK1A, TAT, FLVCR2, SPOCK2, LRRC1, POLH, B3GNT2, TAF4, RBM14, IGSF3, DERL3, ZNF684, NKAPL, ZSCAN25, SLC25A16, GRIA4, AAK1, MAFB, RUNDC1, CNTF, KLHL33, MBLAC1, ABHD18, ATMIN, PEX11A, ERCC4, SCYL2, TSNARE1, CDH5, MEFV, BCL2L13, KRTAP5-5, MCM9, SLC22A5, SSX2, CSTPP1, DCT, ARGFX, ANKMY2, USP7, CLSTN3, KATNBL1, ESRP2, COX6B2, CUL2, RCOR1, MOB1B, ATG9A, EEF1AKMT2, HSF4, ALPG, TRAF3IP2, SECISBP2L, CNOT12, SLC39A10, SLC16A9, UBE2G1, UTP14C, ZNF280D, SELENOT, TAL2, PEX3, SLC13A2, DEFB4A

Column: gb-2012-13-6-r46-S1.XLS-Sheet1-Unnamed_1
Caption: (SuMs). Genes with high interconnectivity in the SuMs were defined as core SuMs (Figure **1**)  Additional file 1Additional Table 1 - the genes associated with each disease in the online GWAS catalogue (data obtained on 10 January 2012)  Click here for file
Genes (1126): DTNB, C1QTNF7, IKZF4, ZBTB38, CTDSPL, PCSK9, SHTN1, ARHGAP22, CD33, RPL6, HLA-DRB1, AHRR, IFTAP, SSBP2, UBE3A, ATF1, KIT, PRDM16, RBPJ, ANKLE1, IL17REL, CDC42BPB, LOXL1, TNRC6B, AKAP6, PHF11, ZBTB16, LDAH, PARP1, BIN1, LDLR, SNCA, NOTCH4, CENPC, BMP4, VAMP3, KLF14, MS4A4A, ERBB3, HLA-F, EMSY, BTBD1, COL8A1, TYK2, CCL21, IL26, MTNR1B, ABCG8, SPRY4, NLRP11, LAMA5, FERMT3, RNLS, MUC21, HHIPL1, FOSL2, MC1R, GAS1, ABCB11, PVR, HAS3, HLA-DQA1, PRPH, SLC15A4, APOB, MOB3B, GHR, CR2, EMP2, SOX4, PRKG1, LPP, BANK1, ST6GALNAC3, LHFPL3, BARD1, RGS1, GABBR1, ATP2B1, GLI3, GNA12, MIPEP, OCM2, PNPLA3, BAK1, SCN7A, ITPR3, PBRM1, NALCN, GRIK5, STAT4, UBE2E3, CACNA1C, PEX2, AXDND1, CCHCR1, PRNP, NDFIP1, ASAP2, WDR12, SMAD7, C1GALT1, BAZ2B, SYT11, EBF1, LRP1, LCE3D, PCED1B, TNFSF14, LIPC, MAMSTR, OSBPL1A, POLN, RPL5, RANBP3L, CTNNA3, USP3, UNC5B, MAPT, NAT2, IL10, MUC15, NXPH2, E2F6, ITGA11, TMCO1, LRP2, NFKBIA, TBC1D4, TBKBP1, TRAF1, TNXB, FRMD4B, ZNF224, ANXA9, ANP32A, PITRM1, SLCO1A2, TFAP2B, PTPRU, NR5A2, DPP6, AGBL1, SLC22A2, ATXN2, THSD7B, GPR35, PLCL2, PRL, STARD13, RIN2, ZNF320, BDNF, PSMG1, SEMA5B, RGMB, TNIP1, WFS1, PRICKLE1, MYRFL, PPM1F, RELN, LMTK2, ACP5, TRAM1L1, CDH1, DACH1, TERT, FAM13A, HLA-DRB5, UBASH3A, POU3F1, AGTR2, STC1, ISM1, SCO1, DUSP9, ABCA7, GLG1, ULK4, RPN2, TNFAIP2, SLCO3A1, TCF4, ABO, IRF8, ABCA1, FTO, ASAH1, MDGA2, ADGRL3, AFF3, NUP205, MYO1D, ZNF577, HLA-DRA, HLA-DPB1, VAV2, IL1R2, RGS14, C2, MAP1B, SLC26A3, INS, RBMS1, LIMK2, GCOM1, WDR37, RAD50, CD80, FOXP1, DSEL, TAGAP, TRIM38, PTPN2, STBD1, CNTNAP2, PTPRN2, CDKAL1, ATF7IP, XXYLT1, IFIH1, CAPSL, WDR72, NFIX, ZNF385D, SLC30A7, CBLB, RPH3AL, PPP1R3B, ZFHX3, DEGS2, CREB5, SFPQ, CA8, PCDH9, USP12, CCNY, PDLIM5, UNC5CL, PDZRN4, DISC1, IL12RB2, DIPK1A, PARD3, MFHAS1, TTLL7, ZNF433, FGFR2, RPS26, TYR, LPA, ARID5B, MERTK, DAB1, CSMD2, SDK2, LINGO1, HAPLN1, DOCK6, DGKI, ENG, ADM, NCKAP5, CSMD1, C5orf15, SLC22A1, NRGN, MSMB, BAG3, FRMD6, SOX8, PIGU, NTNG1, KIF11, LPIN2, TRPT1, LBH, CARD9, ELOVL5, GPC6, DNAH11, IL6R, MRPS6, SLC22A3, FOXE1, CFI, TAB1, GPATCH2L, STAP1, EOMES, PRDX5, POU5F1, EFNA5, CTBP2, SDHAF4, ANXA5, FBN1, LRIG3, RAB38, SLC45A2, TCERG1L, STAT3, SP140, ZNF746, IL22RA2, CENPW, PTPRG, RPUSD4, KCNB2, LCAT, DNM2, ICOSLG, CRYGC, HMG20A, WNT3, DUS4L, NALF1, ZNF248, ITGA8, RNF43, RFC3, SLC22A5, ANXA1, PPP2R5C, PTPRJ, TNFRSF11A, TCF7L2, GABRR1, CLPTM1L, CROCC, OPTN, RTN4, CR1, GATA3, ZC3HC1, DCD, STX6, CXCR5, TLL2, SLC8A3, INAVA, SRBD1, TNIK, ETS2, BST1, PGM1, CLXN, OTUD3, PPM1K, CFH, ZNF385B, CELSR2, REL, PTER, ANO6, FXR1, AP3B1, ZNF804B, HHIP, DAB2IP, BMPR1B, FAM110B, FOXP4, HFE, CCRL2, SCARB2, DOK6, MMP16, PKDCC, SLC2A1, ADAMTS9, DKKL1, CEBPE, AP1G2, TFEB, NFIA, GAK, GSDMB, PTGER4, IRF4, C3, PSORS1C1, PAX5, ANTXR2, CAMK1G, ITGAM, IL2, CD69, MED13L, RYR2, ELF1, RUNX3, PHF8, SH2B3, MAF, MYC, NEGR1, CLEC16A, JAZF1, CXCR4, WDFY4, TBC1D8, KCNE4, IL2RA, JARID2, PTPN22, SPRED2, SGCD, CALCOCO1, NEDD4, MAGI2, SEMA3A, IL33, ENTPD6, HNF4A, MLN, RFTN1, SLC12A2, SPIB, CDH13, FGF12, DPH6, SLC1A7, HLA-C, SLC39A8, LRRC32, FBN2, RNF114, PLEKHG1, CDH8, PRUNE2, KCNQ1, CSF1, ARAP1, GLTP, CPT1B, EHBP1, TNFAIP3, IL1RAP, TSC1, ADCYAP1R1, GCKR, CLSTN2, LRRK2, RYR3, ALDH2, HSP90B1, VSNL1, CHRNA3, CLU, PARD3B, RIMBP2, COL4A2, SLC14A1, CRACR2A, STIP1, ZNF644, BICD1, SELPLG, MTAP, TIGAR, CLDN14, CRP, MYNN, ZNF365, IL7R, LAMC2, MACIR, STT3A, AP3S2, RASGRP3, SYNE1, ZPLD1, KRT85, CIMAP1B, HMGA2, IL1A, GRIA1, CHRNB4, PMAIP1, EPAS1, NPAS2, CDYL, KCNK12, NLGN1, PLEK, PYHIN1, MST1, BMS1, SMOX, MTMR3, DNMT3A, LPL, RAP1A, ERCC4, PRF1, ETS1, ZBP1, CDH9, CACNB2, PKHD1, ZFAT, NFKB1, IL2RB, STK11, PTTG1, APOE, RASGRP1, CPM, MET, MACROH2A1, ZBTB9, UBAC2, HLA-DQB1, RHOU, GNA15, UBE2L3, ANKRD55, BTNL2, FAT4, LIPA, ARHGEF3, C11orf71, FCGR2A, CYP2C8, DIP2C, CH25H, TIPARP, CTLA4, CIITA, FUT2, KCNJ11, GSTM1, CYLD, TSLP, PLA2G6, DAP, SLC4A1AP, AHI1, ATP2C2, DDC, CNNM2, CD58, HLA-DQA2, IFT88, GZMB, BUD13, RIT1, CPS1, MLXIPL, NAA25, SKAP1, TMTC2, ACMSD, OR8U8, PSRC1, OCA2, ACHE, RPS6KB1, APOM, PRPSAP2, ZPR1, CCDC68, ARG1, APOA5, PLS1, SPP2, SH3GL2, ZMIZ1, MSRA, PLPP3, CCDC60, RNF130, DPPA4, VEGFA, MICA, RNF213, CCND2, YWHAG, WNT4, FMO1, ZBTB17, HOXC13, YWHAZ, OSBPL10, MPHOSPH9, IL18R1, ST6GAL1, CACNA1D, S100A5, B3GNT2, TSBP1, ITGAE, STK32B, PDE4D, DSCAM, RPS6KA4, IQGAP2, ARSB, SLC25A36, GPC5, IRF5, MLLT10, CBLN2, GLIS3, NT5DC3, HNF1A, PDE10A, PRC1, ZNF230, CDK4, MLPH, TIMP3, STOML3, DENND1B, TP63, GDNF, MOV10, IRS1, CEP112, CFAP43, PAX2, KITLG, GAB2, CAND1, CTNNA2, SLC4A7, FGF10, HLA-G, ROPN1L, NAALADL2, FCRL3, HTR2A, CXCL12, ANO2, CYP24A1, YDJC, ZFAND6, SOCS6, MRAS, MYH9, LY86, MC4R, PCBP3, ADCY9, FLG, LRRIQ3, ATF6, MRPS30, MYSM1, ORMDL3, PLEKHO2, CFB, WWOX, EFCAB11, HS6ST3, PITPNB, HERPUD1, CDH4, NOD2, PLEKHG7, RGS6, CD86, NCAM2, GRB14, EPHA1, CCR4, SHC4, SUSD1, TET2, SLCO6A1, BIK, RAB32, TNFRSF21, INTS10, TCF7, GPR65, TAS1R2, SPRY2, INHBB, MPP7, EIF3H, BACH2, ZFP64, IMPA2, DUSP23, CGNL1, SLC30A1, NBPF14, AUH, PARP4, NOAZFP, CD8B, UBL3, SYK, MCF2L, LNX2, NKAIN2, CNTN5, GLB1, RBBP8, TNFSF15, PCNX2, PXK, SLC15A2, NTM, ARL6, IL23R, HUNK, EXTL2, SOD1, MMRN1, NUMB, ZDHHC19, GRAMD1B, KIFAP3, TMEM74B, KIF16B, MCTP2, DSG1, RAP1GAP2, SLC30A8, ZFP36L1, SOCS5, CLYBL, STX17, SALL3, CAMSAP2, ZFPM2, RORA, ITLN1, SOX11, PCDH11X, SLC39A11, JAK2, GRM7, PTBP2, GIT2, ACAD10, EDC4, FADS1, SMOC2, RNF186, IFNLR1, C10orf67, FHIT, SEZ6L, PPARG, CD226, SHROOM3, HOMER1, COL25A1, POPDC3, CNTN4, SOX17, NINJ2, LRRC4C, MSH6, ALDH1A2, SUPT3H, KCNU1, NECTIN2, F11, VRK2, WDR7, RHPN2, MYB, PLAA, TP53INP1, MAP3K1, TSPAN18, ERAP1, RBFOX1, NPAS3, SDC4, PKMYT1, GRIK2, OR4A15, MCTP1, COG5, RHOB, ESRRG, GRM8, ZNF652, ACYP2, ALDH7A1, TBL1XR1, LMO7, CDKN2B, PDGFD, TGFBRAP1, DNM1, KLK3, RPS12, CPEB1, BCL11A, SLC6A1, TOX2, LAMB1, KLHL29, TGM5, CTNND2, EGFR, SLC9A9, DGKQ, CD96, MIA3, CTSH, KCNMB2, HLA-DOA, RAF1, CD276, NRXN3, ADH1C, UGT1A9, TENM4, USP25, TAFA2, ADH1B, NKX3-1, HLA-B, HHEX, ASTN2, ADAMTS7, MAD1L1, GAB1, PTPRK, NCAN, RTEL1, COBL, ASIP, PEX5L, TNFRSF1A, AR, TNFSF11, TRANK1, PELI1, SNX16, MROH8, RARB, CETP, SP8, PCDH20, TMEM212, RIN3, TNFRSF11B, DDX6, BCL2L11, CCNE1, PHLDB1, PRKN, SOX6, BLK, TMEFF2, SP4, MAL2, AK8, KCTD1, RFK, ACSM1, ATXN1, MICB, HLA-DPA1, IL12B, SATB2, HTRA1, XRCC4, TRHDE, ERC2, ZFAND3, MGAT4A, SALL4, NKX2-1, EXOC2, OXER1, SEMA6A, CELF2, PICALM, SMARCA4, FNDC1, ZBED3, BAG6, DUSP10, SPATS1, CACNG5, HYKK, TRA, UMOD, CRCT1, MOBP, RAD51B, UNC13B, SCARB1, DAOA, DLG2, MYO6, PHACTR1, HNRNPC, UTP20, SELL, JCAD, KCNN3, EREG, TRIAP1, KCNMA1, TCF21, FOXQ1, REEP5, ITPKC, MACROD2, SORT1, ELOVL6, HECTD4, SMAD3, MYO18B, STK39, LSP1, PRKCQ, TNFRSF6B, IKZF3, CHL1, NRG1, OR2C3, CPEB4, DMRT1, PRKAG2, PBX2, FAM91A1, ANK3, COL17A1, ATP10A, EVX1, CCR6, SAE1, ZIC1, CDK6, IL27, RSPH6A, MYT1L, LBX1, TRIM2, RXRG, TRPM8, DENND1A, TFDP2, NDFIP2, GPR39, ZFP90, FAM174B, ATM, ATP8B1, TNFSF4, TMTC1, GRIK1, DEPDC5, ZNF544, C6orf15, NT5C2, IL13, GBA1, BTBD9, STMN2, MANBA, CDK2, DYRK1A, HNF1B, NT5C1A, AAK1, GSDMA, HBB, IGH, UBE2D1, COL1A1, TRAF3IP2, CSNK1A1, KIF1B, PLCE1, ABCC4, ADH7, CD6, ITGA9, PML, GRIN2A, KIRREL3, PARD6B, TOX3, CD247, FADS2, NSF, DGKK, MTMR7, DPY19L3, CSNK1G3, MRPS22, CD40, PLXNA2, IGLL1, C1QTNF6, TNFRSF19, LPAR3, EN1, SLC41A1, MAST4, PITX2, VPS26A, ATG16L1, NKAPL, NKX2-3, MAN2A2, POMGNT2, ANKS1A, ZNF804A, RERE, NRG3, PLCL1, PLXDC2, BCHE, KIF21B, HLA-A, ARL14, DCN, MTHFD1L, NID1, RNF149, IKZF1, EIF2AK3, RIPK2, C2CD4B, CDKN2A, IGSF5, VSTM2B, SLC6A15, SOX5, TNFRSF14, ITGA6, ITPR2, CD2AP, SLC12A9, EFEMP1, STN1, MMP24, GLT6D1, EIF4E2, PAWR, NELL1, COG6, NOS2, NTNG2, TRIM26, CRTAC1, VGLL4, LAPTM4A, IL23A, ZWINT, PTPRD, DGKH, SPATA2, SIN3A, FGF1, GRM5, MALT1, STK24, OPRM1, SEMA5A, RREB1, SCG3, EXOC3, CASP8, PUS10, SERINC3, BATF, LTF, BTG1, TMEM258, RUNX1, THADA, DCSTAMP, VTCN1, IL33R, ZBTB46, STAT6, VCAN, IL12A, MEIS1, FARP2, PSCA, ARRDC4, PADI4, IRGM, NAPRT, MARCHF1, LMO1, NPC1, ESR1, ARL4C, MAPK1, NXPH1, HJV, ELMO1, DDAH1, DYNC2H1, SRR, LRRC7, PDE3A, WDR36, GRB10, UNC13A, SLC25A43, SLC2A9, MX2, SGCG, NFKBIZ, IGF2BP2, B4GALT6, TSHR, CIMAP1D, SASH1, LACC1, PCLO, DSG3, ZBTB20, IFI16, MPV17L2, PKP1, TMC2
